Paper: PMC4412321
Source: Rummagene, which extracts columns of genes from supplementary tables. Genes are given as human symbols even where the study used another organism, and not in the table's order.

Column: rbccv-29-03-0330.nxml--Abbreviations_acronyms_symbols
Caption: ACTSMRCPBETOIDPCLDMAPSP
Genes (6): CPB1, IDH1, LYPD4, RUNX1T1, SGSM3, TFF2
